Gene lists read by software from the paper's tables and supplementary files (Rummagene). Names were converted to human gene symbols, whatever the organism studied; row order is not kept.

Genes (7): P2RX6, NHLRC1, TM6SF2, EDARADD, SCGN, IPO8, GCK
Column: 41598_2024_70749_MOESM1_ESM.docx-0-Gene; 41598_2024_70749_MOESM1_ESM.docx-1-Gene

Paper: PMC11364803
